Paper: PMC8954022
Source: Rummagene, which extracts columns of genes from supplementary tables. Genes are given as human symbols even where the study used another organism, and not in the table's order.

Column: jpm-12-00456.nxml--Genes
Caption: involved in C.R.C. and G.C. according to our strict criteria that are shown in **Table 4**  The summary of expression pattern alteration miRNAs in binding to SNP sites is based on the inclusion criteria as biomarkers in prediction, early prognosis, diagnosis, and follow-up in gastrointestinal cancersPIK3CAPAUFCD44IGF2BP1TGFBR1MLH3ERCC1SMAD7GREM1KRASIL23Rrs3748067 T, CT and CT + TT allelesMTMR3ERBB3IRF-1IL-1F5SCRN1
Genes (15): IGF2BP1, IRF1, SMAD7, PIK3CA, ERCC1, SCRN1, ERBB3, ZG16B, MLH3, IL23R, CD44, KRAS, TGFBR1, MTMR3, GREM1
